Source: Rummagene, which extracts columns of genes from supplementary tables. Genes are given as human symbols even where the study used another organism, and not in the table's order.

Genes (565): A2M, ABAT, ABHD3, ACOT7, ACSL4, ACTL6B, ADAMTS14, ADAMTS19, ADAMTS4, ADAP1, ADCY5, ADCY8, ADCYAP1R1, ADD2, ADGRE1, ADRA2A, AGT, AKAP6, ALDH1A1, ALDH1A2, AMOTL2, ANK3, AP3B2, APBA1, APLP1, AQP1, AQP4, ARFGEF3, ARHGEF9, ARPP21, ASB1, ASIC1, ASIC2, ASPNAT, ASTN1, ATCAY, ATP1A3, ATP2B2, ATP6V1A, ATP8A2, B3GALT5, B3GAT1, B3GAT2, BEX2, BMP4, BMPR1B, BRINP2, BRINP3, BSN, BSPRY, C1QTNF4, C2CD2L, C3, CABP7, CACNA1C, CACNA1G, CADM2, CALCB, CALY, CAMK2A, CAMKV, CCK, CD200, CD4, CD59, CD74, CD93, CDCA3, CDH11, CDH8, CDK5R1, CDK5R2, CELF5, CEMIP, CFAP52, CHD5, CHGA, CHN1, CHRNA4, CHRNA7, CHST9, CLIP4, CLMP, CLSTN2, CLSTN3, CNKSR2, CNNM1, CNTN2, COL18A1, COL1A1, COL1A2, COL3A1, COL5A3, COL8A1, COL8A2, CPLX1, CPNE4, CPNE6, CPNE7, CROT, CSMD1, CTNNA2, CXADR, CXCL13, CXXC4, CYFIP2, CYP7B1, DCC, DCX, DDN, DGAT2, DGKB, DGKG, DIPK1C, DIRAS1, DISP2, DLG2, DLGAP1, DLGAP3, DLL1, DMTN, DMXL2, DNAJC6, DOCK4, DPP6, DPY19L1, DRP2, DSCAM, DSCAML1, DUSP15, DUSP6, DYNC1I1, EEF1A2, EEPD1, EFNB3, EGR1, EGR2, ELAVL4, ELFN1, ELFN2, ELMOD1, ELN, EMID1, EMP3, ENC1, ENPP2, ENTREP2, EPHA4, ERBB4, ETNK2, ETV4, EWSR1, FAIM2, FAM163B, FAM43B, FAM81A, FBLIM1, FBLL1, FBXL16, FBXO41, FCRL2, FGF13, FJX1, FMOD, FRMPD4, FSTL5, GABBR2, GABRA1, GABRA4, GABRB1, GABRG1, GABRG2, GAD1, GAD2, GADD45A, GAL3ST3, GALNT10, GALNT16, GALNT9, GDAP1, GDAP1L1, GFPT2, GJA1, GJA5, GJB2, GJD2, GLIPR2, GLRA2, GLRX, GNG2, GNG3, GNG7, GOT1, GPC3, GPM6A, GPR158, GPR17, GPR26, GPRASP2, GPRC5A, GPRIN1, GRB10, GRIA1, GRIA4, GRIK2, GRIK3, GRIN1, GRIN2A, GRIN3A, GRIP2, GSTM2, GSTT2, GUCY1A1, HAP1, HAPLN1, HMGCS1, HPCA, HPCAL4, HPRT1, HRH3, HSPA12A, HSPB8, HTRA3, ICAM5, IGFBP4, IGSF21, IL16, IL1R1, IL20RB, INA, INKA2, INPP5F, INPP5J, INTS4, IQSEC3, ISLR2, ITIH3, ITPKA, JAKMIP1, JPH3, KALRN, KCNA6, KCNC3, KCNC4, KCNG1, KCNG2, KCNJ4, KCNK1, KCNQ2, KHDRBS3, KIF26A, KIFC2, KLHL13, KNDC1, L1CAM, LCN2, LGALS1, LGI1, LGI3, LINGO1, LIX1, LOX, LOXL1, LPL, LRFN2, LRRN3, LRRTM1, LRTM2, LSM11, LY6H, MAD2L2, MADD, MAGEE1, MAL2, MAPK8IP2, MAPT, MARCHF4, MAST1, MFRP, MGLL, MGP, MICAL2, MIGA1, MPP2, MT2A, MX1, MX2, MYT1, MYT1L, NALCN, NAP1L3, NAPB, NAV3, NCAM1, NCDN, NDRG4, NEFL, NEFM, NEGR1, NELL2, NETO1, NEURL1, NEUROD2, NEUROD6, NEXMIF, NFS1, NKAIN1, NKAIN3, NKAIN4, NNAT, NOL4, NRIP3, NRSN1, NRSN2, NRXN1, NSF, NSG2, NSMF, NT5C1A, NT5DC3, NTM, NTSR2, OLFM1, OPCML, ORM1, OTOF, OXCT1, PACSIN1, PAK5, PAK6, PANX2, PAQR6, PAX7, PCDH10, PCDH15, PCDH17, PCDH20, PCDH8, PCDHB5, PCLO, PCNX2, PCP4, PCSK2, PDE1A, PDE1B, PDGFRA, PDPN, PGBD5, PGM2L1, PGM5, PHYHIPL, PID1, PLCXD2, PLEKHD1, PLPPR4, PLXNA4, PLXNB1, PLXNB3, PNPLA2, POU4F3, PPFIA2, PPFIA3, PPM1E, PPP1R14C, PPP1R1A, PPP1R1B, PRKCE, PRKCG, PRKCQ, PRKCZ, PRMT8, PRODH, PSD, PTGDS, PTPN13, PTPRD, PTPRE, PTPRO, RAB11FIP4, RAB3A, RAB3C, RAB6B, RAB9B, RAP1GAP, RAP1GAP2, RAPGEF4, RASGEF1A, RASGRF1, RASGRP1, RASSF3, RBFOX1, RBFOX3, RBM39, RDH5, RELN, REPS2, RESP18, RGS14, RGS22, RGS4, RGS7, RGS8, RHOJ, RIDA, RIMBP2, RIMKLA, RIMS1, RIMS4, RIPOR2, RIT2, RND3, RNF112, RNF128, RNF144A, RP1L1, RPH3A, RPRML, RPS6KA1, RSPO2, RYR2, SCAMP5, SCD, SCG2, SCG5, SCML4, SCN2A, SCN2B, SCN3B, SCN8A, SCRN1, SCRT1, SEC14L5, SEL1L3, SEMA5A, SEMA6B, SEPTIN3, SERPINI1, SERTM1, SEZ6, SEZ6L, SEZ6L2, SGSM1, SH3BP4, SHANK1, SHISA6, SHISAL1, SHROOM2, SHTN1, SLC17A6, SLC17A7, SLC24A2, SLC24A3, SLC25A48, SLC30A10, SLC36A1, SLC38A3, SLC43A2, SLC4A10, SLC6A11, SLC6A15, SLC6A17, SLC6A7, SLC6A9, SLC7A11, SLC7A14, SLC8A2, SLC9A2, SLIT1, SLIT3, SLITRK1, SLITRK5, SMOC2, SNAP25, SNAP91, SNCA, SNCB, SNX30, SORBS2, SOX7, SPEG, SPOCK1, SPOCK3, SPRY1, SPRY4, SPTA1, SPTBN2, SPTBN4, SRM, ST8SIA3, STEAP4, STK32C, STMN2, STMN3, STRIP2, STUM, STXBP5L, SULT4A1, SUSD4, SV2A, SYN2, SYNM, SYP, SYT1, SYT13, SYT17, SYT3, TACC2, TAF9B, TAGLN3, TBX2, TCERG1L, TENM2, TENM4, TES, THBD, THBS2, THRSP, THSD1, THSD7A, THSD7B, THY1, TIAM1, TMCC2, TMEM100, TMEM130, TMEM132A, TMEM145, TMEM150C, TMEM151B, TMEM178B, TMEM179, TMEM229B, TMEM35A, TMEM59L, TMEM63C, TMEM71, TMOD1, TNC, TPPP, TRIL, TRIM9, TRNP1, TSC22D4, TSPAN11, TSPYL4, TTC9, TTLL7, TTR, TUB, TUBA4A, TUBB4A, UBE2QL1, UCHL3, UNC5A, UNC80, VAMP1, VAMP2, VSNL1, WASF1, WDR47, WFIKKN2, XKR4, YBX3, ZDHHC23, ZYG11B
Column: 41598_2025_86392_MOESM1_ESM.docx-2-DEGs_in_both_sexes

Genes (56): ATP1A3, C3, CAMK2A, CAMKV, CDH3, CDK5R2, CHN1, CLDN2, COL3A1, CPLX1, CPNE4, DDN, DLG2, DNAJC6, EEF1A2, ENC1, FCRL2, FGF13, GABBR2, GABRB1, GABRD, GRIN1, HPCA, HPCAL4, ICAM5, IQSEC3, LCN2, LSM11, MAPK8IP2, MMP12, NAPB, NDRG4, NEFL, NEGR1, ORM1, PLPPR4, PON1, SEPTIN3, SEZ6L2, SLC17A7, SLC24A2, SNAP25, SNAP91, SNCA, SOSTDC1, SPTBN2, STMN3, SULT4A1, SYN2, SYP, SYT1, TMEM130, TMEM59L, TMEM72, TPPP, TTR
Column: 41598_2025_86392_MOESM1_ESM.docx-3-DEGs_in_males

Genes (21): ADCYAP1R1, AGT, CADM2, ELFN2, ELN, EWSR1, GABBR2, GABRG1, GALNT10, GPR17, LCN2, NUPR1, PCDH10, PPP1R1A, SH3BP4, SLC38A3, SLC6A11, SRM, TRIL, TRIM9, WBP11
Column: 41598_2025_86392_MOESM1_ESM.docx-4-DEGs_in_females

Genes (79): ABAT, ADCY5, ANK3, ARHGEF9, ATP1A3, ATP2B2, CACNA1C, CACNA1G, CADM2, CAMK2A, CDH11, CDH8, CHD5, CHRNA7, CLSTN2, CLSTN3, CNKSR2, CSMD1, DCX, DLGAP1, DLGAP3, DMXL2, DOCK4, DPP6, DSCAM, DUSP15, EEF1A2, EGR2, ERBB4, FRMPD4, GABRA1, GABRA4, GABRB1, GAD1, GLRA2, GRIA1, GRIK2, GRIK3, GRIN1, GRIN2A, IL16, JAKMIP1, KCNQ2, KHDRBS3, LPL, LRFN2, MAPK8IP2, MFRP, MYT1L, NEFL, NEXMIF, NRXN1, PCDH10, PCDH15, PCDH8, PLPPR4, PLXNA4, PLXNB1, PPP1R1B, RAPGEF4, RBFOX1, RELN, RGS7, RIMS1, RIT2, SCN2A, SCN8A, SEMA5A, SEZ6L2, SHANK1, SLC24A2, SLC4A10, SLIT3, SLITRK5, SNAP25, SYN2, SYT17, SYT3, UNC80
Column: 41598_2025_86392_MOESM1_ESM.docx-5-ASD-related_DEGs_in_both_sexes

Genes (13): ATP1A3, CAMK2A, EEF1A2, GABRB1, GRIN1, MAPK8IP2, NEFL, PLPPR4, PON1, SEZ6L2, SLC24A2, SNAP25, SYN2
Column: 41598_2025_86392_MOESM1_ESM.docx-6-ASD-related_DEGs_in_males

Genes (169): A2M, ABHD3, ACOT7, ACSL4, ACTL6B, ADCY5, ANK3, AP3B2, AQP4, ARPP21, ASB1, ATP1A3, ATP2B2, ATP6V1A, BEX2, BSPRY, C3, CACNA1C, CACNA1G, CADM2, CALY, CD74, CDH11, CDH8, CDK5R1, CELF5, CHD5, CHGA, CHN1, CHRNA4, CHRNA7, CLIP4, CNKSR2, CNNM1, CPLX1, CSMD1, CTNNA2, DCC, DCX, DIRAS1, DLL1, DMXL2, DOCK4, DPP6, DRP2, DUSP15, DYNC1I1, EEPD1, ELAVL4, ELMOD1, ELN, EMP3, ENPP2, ERBB4, EWSR1, FAIM2, FAM81A, FRMPD4, FSTL5, GABRA1, GABRA4, GABRB1, GABRG1, GABRG2, GAD1, GAD2, GLRA2, GLRX, GNG2, GPRASP2, GRIA1, GRIK2, GRIN1, GRIN2A, GRIN3A, HMGCS1, HPRT1, HSPB8, IGFBP4, IL1R1, IL20RB, INA, ISLR2, ITPKA, JAKMIP1, KALRN, KCNG1, KIFC2, KNDC1, L1CAM, LGI3, LRRN3, MADD, MAL2, MFRP, MGP, MT2A, MYT1L, NAPB, NCDN, NEFL, NEFM, NEGR1, NELL2, NEUROD6, NKAIN4, NRIP3, NRXN1, NSF, NTM, NTSR2, ORM1, PAK6, PANX2, PCDH10, PCDH20, PCP4, PCSK2, PDE1B, PDGFRA, PLCXD2, PLXNA4, PLXNB1, PLXNB3, PRKCE, PRKCG, PSD, PTPRD, RAB3A, RAPGEF4, RASGRP1, RBFOX1, RELN, RGS22, RGS4, RGS7, RIMS1, RIMS4, RYR2, SCAMP5, SCN2A, SCN2B, SCN3B, SEMA5A, SEZ6, SEZ6L2, SHROOM2, SLC17A6, SLC4A10, SLC6A17, SLC6A7, SLITRK1, SNAP25, SNCB, SPTBN4, SYN2, SYT13, SYT17, TACC2, TAGLN3, TCERG1L, THSD7A, TIAM1, TMEM130, TMEM145, UCHL3, UNC80, VAMP1, WASF1
Column: 41598_2025_86392_MOESM1_ESM.docx-8-ASD-related_DEGs_in_both_sexes

Genes (16): ATP1A3, C3, CHN1, CPLX1, GABRB1, GABRD, GRIN1, NAPB, NEFL, NEGR1, ORM1, PON1, SEZ6L2, SNAP25, SYN2, TMEM130
Column: 41598_2025_86392_MOESM1_ESM.docx-9-ASD-related_DEGs_in_males

Genes (5): CADM2, ELN, EWSR1, GABRG1, PCDH10
Column: 41598_2025_86392_MOESM1_ESM.docx-10-ASD-related_DEGs_in_females

Genes (50): ADCY5, ANK3, ATP1A3, ATP2B2, CACNA1C, CACNA1G, CADM2, CDH11, CDH8, CHD5, CHRNA7, CNKSR2, CSMD1, DCX, DMXL2, DOCK4, DPP6, DUSP15, ERBB4, FRMPD4, GABRA1, GABRA4, GABRB1, GAD1, GLRA2, GRIA1, GRIK2, GRIN1, GRIN2A, JAKMIP1, MFRP, MYT1L, NEFL, NRXN1, PCDH10, PLXNA4, PLXNB1, RAPGEF4, RBFOX1, RELN, RGS7, RIMS1, SCN2A, SEMA5A, SEZ6L2, SLC4A10, SNAP25, SYN2, SYT17, UNC80
Column: 41598_2025_86392_MOESM1_ESM.docx-11-ASD-related_DEGs_in_both_sexes

Genes (8): ATP1A3, GABRB1, GRIN1, NEFL, PON1, SEZ6L2, SNAP25, SYN2
Column: 41598_2025_86392_MOESM1_ESM.docx-12-ASD-related_DEGs_in_males

Genes (14): AR, CUX1, EGR2, ESR1, MTF1, PAX5, PAX6, POU3F2, RORA, SMAD4, SOX5, STAT1, TCF4, YY1
Column: 41598_2025_86392_MOESM1_ESM.docx-23-Unnamed_0

Paper: PMC11754746
